Gene lists read by software from the paper's tables and supplementary files (Rummagene). Names were converted to human gene symbols, whatever the organism studied; row order is not kept.

Genes (13): DDIT3, ICMT, SAT1, EGR1, PPP1R15A, GADD45B, PMAIP1, JUN, BTG2, CCR2, GAPDH, ULBP2, HMOX1
Column: biosensors-14-00632.nxml-Table_1-Gene_Symbol

Paper: PMC11674273
